Paper: PMC12808505
Source: Rummagene, which extracts columns of genes from supplementary tables. Genes are given as human symbols even where the study used another organism, and not in the table's order.

Column: mmc1.xlsx-Sheet1-Symbol
Genes (675): PTPRK RAB8B AEBP1 UST MYO16 ADGRA3 SH3TC1 IL2RB EFNA1 RBM11 FAM216A ACE B3GALT2 VNN2 HOMER3 EPAS1 KIAA0825 CXCR6 KIF26A GNAO1 PPP4R1 RIPK4 CYTH3 PROK2 APBA2 NUSAP1 CST7 ADAM9 GLB1 LZTS1 RORC TNFSF14 FAM90A1 USP46 ERVH48-1 GCNT1 GNG8 SPIRE1 DACT1 DMD C5orf63 TKTL1 STAP2 IL9R IRF5 PAK3 CAPN12 IL18RAP SEMA4A TBXAS1 HVCN1 AFF3 CHN1 HLA-DQB1 CRIP1 IQSEC3 RASGEF1A ANKRD55 CCR5 KIF19 LAMC3 CHST7 AGPAT4 MAF SYNGR3 ADAM23 CD109 RCBTB2 TTC28 KATNAL1 PHLDA1 NCAPH CCR10 GAB2 CARMIL1 CD58 ADAM12 SLF1 EVC CD200 PHGDH CERS6 RYR1 CLMB PRAG1 AUTS2 ACTN1 CTIF FASLG SOWAHC OAF SLC22A17 AASS CCR6 HSF4 SDC4 BACH2 AKR1C1 CADM1 AHNAK GDPD5 RHOC AIRE MAP3K21 RHOBTB3 PLP2 NBEAL2 IL2RA JAKMIP1 NECTIN3 PLAG1 ABTB3 CNN3 KRT2 AJM1 SLC22A31 PRR5L RUSC2 USP43 EVA1B PLAC8 FA2H DEPDC7 PLAAT3 SOX12 ZNF469 ZNF546 HRH4 NEDD4L CCDC141 TLR6 NOL3 CNKSR2 PLD1 TNFRSF1B GZMA C4BPB ALDH5A1 GPR68 C4orf50 IL17RE ALCAM NHSL2 LRP6 CACNB3 ZC3H12B SULT1B1 CTSH TBK1 ERN1 TRPA1 TOGARAM2 TOP2A FGFR1 IGFBP4 GAS2L1 CALHM2 KHDC1 MACF1 PTGDS PTPN13 RAP1GAP2 LRRN2 HLA-DRB5 ABHD17C STX11 GAL3ST4 TTC24 CCDC167 ELOVL4 CFH ZNF844 TGFBR3 GNA15 CHI3L2 KRT72 L1CAM PRDM1 EVC2 PLXND1 RARG SIRPB1 IL5RA ZEB2 DPYSL4 SEMA5A E2F2 AMIGO1 MYO15B ADPRH RHOU NR1D1 GLUL SEMA3G ADAMTSL5 TTLL7 CCR8 KBTBD11 GPRC5B TOX DAGLA BEND5 NKX3-1 GPR27 ZNF485 NPDC1 YWHAH ANXA5 STAP1 LINGO3 EBF4 TPRG1 ITGAE ACRBP CDC42BPB PLXNA2 EFCAB13 ADAM8 TMEM119 RNF207 SDK1 SCML1 LTK VCL SCNN1A NMNAT3 IL2 HSPG2 OASL FBP1 HLA-DRB1 ESPL1 CDC42EP3 CHN2 UBE2E2 AMPD2 COL5A2 NBEA ZDHHC11 SELP ZNF681 TXN TENM4 ADGRE1 DNAI2 IL4I1 FADS3 ZNF365 TANC1 NEK6 GALNT3 DNAH11 B4GALT2 NCKAP1 FAS SPATS2L PLLP SPTB CGAS CFAP20DC CCR4 BUB1B PLEKHG3 PARVB TPST1 GJB6 ITGB1 CNTNAP1 FBXL8 SYT4 ADTRP CD40 TTC34 TRIM2 RUNX2 KCNA6 PRELID2 TUBB3 RGS9 TNFRSF4 PRKAR1B GAB3 IGF1R KIAA1958 RMI2 TMEM273 PLXNA4 HASPIN TMEM220 C2CD4D PECAM1 CRACR2B ARID5B MS4A1 ST8SIA1 SRXN1 MCC OSBPL3 GAS7 CORO1C AIF1 ADD2 PLEKHG1 CRYBG3 CDCA7L SNX24 IL24 BAIAP3 OPLAH CCDC102B AFDN OTOF LONRF2 LATS2 B3GNT9 PPP1R26 TXNRD3 CA6 NCF4 NHSL3 LMNA PDZD4 HLA-DPA1 ASPM TMEM200A MICAL2 CUX2 ZNF135 RBM20 SMARCA1 AK5 ARHGAP31 LRP12 PDCD1 MTSS1 FRY BMAL2 CENPE GPR171 TENT5A SCART1 HLA-DRA LDLRAD2 CAPG CDCA7 PREX1 NOG SYT11 TSPAN2 PHLDB2 MAGED4B NFIX LOXL1 CLIC5 ZYG11A ZNF662 SERPINE2 LRRN3 GRIK5 LGALS3 MAMLD1 MYB TNFRSF18 FES KIF23 FRMD4B SLC1A4 ZBTB16 TIMP1 CLCF1 WNT10A GIPC3 ZC2HC1A ST6GALNAC1 LGALS1 PFKFB3 CCDC184 KRT18 NUCB2 DENND3 LRP5 MAPK10 OBSCN ATP10A SNAI3 PHTF1 TNFRSF11A DAPK2 IRS1 PDE9A RNF175 ATXN1 SOX4 ATP8A2 CD82 MTUS1 TCEA3 ZC3HAV1L SHISA2 ADAM19 ATP1B1 PPP1R16B CD38 PRXL2A SAMSN1 FLNA FAM110B ZNRF1 S100A10 AGAP1 S100A4 UCK2 MAGED4 XKRX PITPNM2 CACHD1 GPC2 MEST SIAH3 HOPX PDE4A SAMD4A MRC2 SLC15A3 CHDH TPPP ASIC1 KNDC1 CSF1 PLEKHA5 HLF ARHGAP10 EPHX2 TMIGD2 GPR15 NIPAL2 DUSP5 EDAR ROBO3 EEPD1 SLC14A1 SLC22A3 B4GALT5 MYO7A NIBAN1 S100A11 FLT1 PLEK C12orf42 THBS1 MGLL NEU4 MAP6 CAMTA1 MMP28 MYBL1 RNF182 LRRC7 TSPAN15 HNRNPLL EDARADD CRIM1 TTYH2 KCTD15 MPST CD63 GADD45G BFSP1 KRT73 GATA3 GTF2IRD1 P3H3 COL5A1 GALNT6 NTN4 ALOXE3 GNA11 LMO4 FSIP1 KIAA0408 PTK2 CHML AHR RAI2 PLEKHA6 SNN ALOX5AP PPARG SORCS3 ADAMTS6 ENPP2 KIF5C TRIM45 IL22 HLA-DQB2 CRTAM TXK PACSIN1 ADAMTS10 ANXA2 ACOT9 F2R TP53I11 NAV2 CEP112 CPNE7 IL18R1 PDIA6 MCF2L2 SPSB1 EHD4 GPR160 PVR COTL1 PANK1 HIP1 AGRN KCNN4 ITPRIPL1 NREP FXYD7 TRPM5 AKR1C2 NOD2 ZDHHC11B PPP2R2B BCAS4 CD248 ATP2B4 AHRR SYDE2 GFI1 GPR42 PERP TBX20 ZFYVE28 SLC60A1 TYMP NSG1 ANKRD9 DUSP4 TSPAN33 XPNPEP2 MARCHF3 MOCS1 APOBEC3H TGFBI FHIT CTNNA1 NPAS2 ZNF711 NUAK2 FLT4 HHAT CLEC11A FFAR3 ZNF442 MTCL3 SATB1 BHLHE40 SEPTIN10 ANLN GNAI1 ANXA1 PTPRO GP5 CYP2E1 PLEKHN1 ASAP3 ATG2A RAB11FIP5 ACTN4 C12orf75 PDE7B INKA2 SH3RF3 FCMR RTL6 GNB3 CLU HAVCR1 TMEM272 E2F5 MXRA7 PROX2 NETO2 THEM5 DLG5 MB21D2 DCBLD2 TESC CYP4F12 AJAP1 FAM111B SSTR3 E2F3 USP51 SALL2 ABCA2 KLRB1 NLGN4Y ENC1 ANKRD31 ANK1 ANKRD33B ZNF667 JAKMIP2 SIPA1L2 IRF8 IL15 MYO6 KLHL29 ELOVL6 ARMCX2 GPA33 NEK10 PI16 VWA7 NRCAM ME3 TENT5C BATF PCSK5 WEE1 BTBD3 MSC SEMA3A PDK1 EGLN3 CLIC4 FSD1L LRFN4 PIEZO1 MYO1F KLF8 GOLGA8M MPP1 EPB41L3 CD151 GPC1 SLC2A8 TP63 ALOX5 MAP3K8 CRB3 NUGGC METRNL SPECC1 MAP3K20 NTRK2 DDIT4L EPHA4 SELL TUBA4B PTPRS CYB561 C19orf38 PXDC1 ITGAM KIF11 ST6GALNAC2 ADAMTSL2 DSC1 FUT7 GPR18 SMAD5 PTMS NRIP1 HLA-DQA1 LARGE2 COL27A1 KCNQ5 PADI4 CLIC1 TIMD4
